Paper: PMC8631402
Source: Rummagene, which extracts columns of genes from supplementary tables. Genes are given as human symbols even where the study used another organism, and not in the table's order.

Column: DataSheet_1.csv--Unnamed_0
Caption: Supporting data for Figure 2F   Click here for additional data file
Genes (625): XBP1, CALM1, RANBP1, CD63, HAVCR2, APRT, ARGLU1, TGOLN2, CD52, DDIT4, PPP1R18, SYTL3, HLA-DMA, TOX, PTP4A2, CD9, H2AZ1, RPS11, DIP2A, RPS6, HSPA6, GPX1, NDUFB3, PDE4DIP, DDB2, RTF2, HOPX, ARRDC3, STAT1, DYNLT1, NABP1, CREBRF, PSMB6, AKAP9, ARHGAP9, ZNF638, FTL, TSPO, LAT, GOLGB1, MRPL33, PTPRA, TMEM14B, CD46, SSR4, RPLP0, OAZ1, COPS9, MT1E, SELENOW, CLIC1, ARF1, CD8A, ASH1L, SAFB2, FAM133B, MT2A, WASF2, GABPB1, COTL1, NDUFC2, LDHB, UQCRH, ARHGDIB, LEPROTL1, TTN, RSBN1, SVIP, LRRFIP1, LAMTOR4, GRN, RPL7, ARRB2, FUS, RPS4Y1, AKNA, NUCKS1, NOSIP, ZFAND5, ARID5B, NKTR, LCK, SLC38A2, RPS18, TYROBP, S100A6, CYCS, PIM1, PCSK7, MRPS6, DAD1, ATP6V1F, ERICH1, ATF4, RESF1, ATP5PB, CRIP1, FKBP5, GALM, MICOS10, MRPS34, RPL35, RPL8, ERAP2, FAM3C, ANAPC11, CFLAR, RPL17, MS4A6A, IFI16, ITGA4, S100A4, ANXA6, TMEM59, CCL5, TSPAN14, PIP4K2A, GLUL, SYNE2, IQGAP1, RASGRP1, DRAP1, FKBP11, AHNAK, RPS21, EMB, PRP4K, DDX3X, SERF2, MAP4, CD99, BAZ1B, PYHIN1, LYST, MT-ATP6, SEC62, CAPG, MACF1, SAMSN1, COX6A1, YWHAZ, AFF4, TXK, ITM2A, AKAP13, CDK12, SERP1, NSD3, ZC3H7A, MT-ND2, PRDM1, VCP, HMGN3, CLK1, PARP8, RAD23A, FCER1G, NUFIP2, SRSF2, ARLN, CCND3, BTG2, RPL36, RWDD1, HNRNPUL1, EIF1B, MYH9, RPL34, TPI1, CBX3, TUBA1A, PPP1R10, NICOL1, ACADVL, BIRC3, CLU, CCL4, IL32, BCAP31, KLRD1, TXNIP, IPCEF1, CMC1, TMA7, RNF115, VDAC2, UTRN, FOS, TMSB4X, NUCLEOLIN, REL, RUNX3, YTHDC1, UGP2, HSPA1A, ZC3HAV1, DEK, MYL12A, POLR3GL, SON, ATP1B3, OCIAD2, ZMYM2, CELF1, CCL3L3, DUSP2, ATP6V0B, PHYKPL, NCOR1, DNAJB1, ADGRE5, TNFRSF14, NAP1L4, RPS27A, EIF3E, USP34, PCNP, WIPF1, NBDY, ANKRD36, SMDT1, CHURC1, ARID4B, RCSD1, OPTN, GLG1, C1QB, UBE2D3, TBCB, RPL22, M6PR, SMAP2, CHST12, HLA-B, ODF2L, RPLP1, IRF2, TRIM56, LBH, CD53, PRKAR1A, GBP2, YWHAH, NDUFA11, EIF5A, DGKZ, EOMES, HNRNPA1L2, ANXA1, CCDC88C, RPS2, NOP10, LGALS1, HSPD1, CCDC85B, CKLF, RPL35A, DNAJB4, CREM, CNDP2, H4C3, PABPC1, UBC, MYCBP2, CORO1A, TAP1, PSMB10, PIK3IP1, TMEM165, YME1L1, CCDC107, KLRB1, CRYAB, NBEAL1, PRRC2C, PSMA1, SLTM, LYZ, RASA2, BIRC6, NKG7, DDX24, IFRD1, JUN, POLR2J3, GOLGA8B, COXFA4, TCF25, DDX21, UQCRB, SNRPG, RSL24D1, SH3KBP1, SEC61G, PPDPF, NDUFB2, HSP90AA1, RPS19, RPL39, CD69, TRA2B, NASP, RABAC1, GNB2, TGFBI, DUSP1, RHOG, RPS14, IFITM1, AP3S1, ARL4C, BTN3A1, DUT, MYLIP, SPCS2, NCF1, ITGB1, ZFP36L2, LSM3, VPS13C, IL6ST, FYB1, CIAO2B, STAT3, PPT1, PLAAT4, CYTIP, UBE2B, CD27, SYNE1, DOCK8, GPATCH8, BTF3, AAK1, SMG1, FNBP1, MT-CYB, MSI2, NFKBIA, ATP6V1G1, DDX6, OST4, CST3, ZNF90, USP16, KRT10, TNRC6B, RBBP4, AP2S1, MZT2B, RPS4X, TBC1D4, APOC1, CELF2, HLA-F, TSC22D3, COXFA4L2, ATRX, RPL36AL, GPSM3, PLP2, TGFBR2, SH3BGRL3, EPC1, GIMAP7, SRSF7, RAB5C, RGS2, BATF, NNMT, PFN1, ATP5MK, LCP2, HBB, FXYD5, CTSC, CHD2, TSPYL2, NR4A1, PSMA7, RPL13, SLFN5, EPS15, SNX3, BTG3, ADIRF, HLA-DRA, CARD16, RPL18A, IFITM3, SIRPG, RFC1, H2AZ2, SMC4, SAMD9, AURKAIP1, SKAP1, PSMB9, SELENOT, CLEC2D, CD84, PEBP1, C3, SELENOF, OSTF1, TAGLN2, IKZF3, CYTH4, BRD2, RNF19A, PNRC1, DDX18, RAC1, TMEM123, SLC38A1, CXCR4, ANKRD11, UXT, IRF1, RORA, SELENOH, DHRS7, COX17, BTG1, SRRM2, GOLGA8A, CIRSR, IKZF1, ARPC5, CMTM3, PRDX6, S100A10, HLA-DQA1, XPO1, GOLGA4, SFT2D1, CEMIP2, HSP90B1, RPL31, SELENOM, UBE2N, SOD2, MT-CO1, HLA-DRB1, MCL1, RNF213, NPC2, ARPC3, JTB, POLR2E, MYL12B, FRG1, CHCHD2, DNAJC7, GZMM, NMT1, PNISR, H3-3B, YWHAQ, WNK1, HLA-DPB1, ISG20, DUSP4, MBP, LSM7, SRP9, FOSB, ZBTB38, COX4I1, PCF11, TMPO, EIF3M, RPS15, PSAP, GZMK, APOE, ANKRD44, OSTC, ACTR3, ZC3H13, RBM25, RPL10A, BANF1, YBX1, FKBP2, RPL21, TAGAP, GNG5, PRELID1, PFDN5, MAPK1, ATP6AP2, REX1BD, HMGB2, KDM5A, TIGIT, SLC4A7, TNFAIP8, S100A11, TMEM50A, LAPTM4A, ROCK1, HSPH1, POMP, COMMD6, ITM2B, APOBEC3G, PMAIP1, HLA-E, ATF7IP, NIBAN1, NDFIP1, PARP14, TUBA4A, GBP5, DDX5, ATP5MG, TLN1, SAA2, RHOB, SERPINA1, PPP1CA, KLF6, HAX1, HLA-DPA1, CYBA, C6orf62, CD8B, SNRPB2, CCL4L2, HBA2, CD3G, PRPF38B, LUC7L3, SPP1, CHST11, KMT2A, ABRACL, ANKRD36C, RPS25, LTB, AP2M1, COX7A2, SNU13, DNAJA1, ATXN1, CMTM6, ALOX5AP, CFL1, HLA-DQB1, LITAF, SELENOK, SNRNP200, FOXN3, RICTOR, RPS9, EIF3A, RPL32, PARK7, JAK1, LAMTOR5, BPTF, RPL10, HNRNPL, RPL11, TMBIM6, TRIM22, FTH1, CD74, PRNP, IDS, HSP90AB1, RBPJ, LYAR, SLC2A3, RAC2, GPR65, CBLB, MT-ND1, ETS1, SP100, SAA1, BBX, RPS8, SLA, PRKCH, POLR2L, JUNB, RPL12, NPIPB5, RGS10, IFITM2, RPS13, HNRNPLL, HSPA8, CALR, IGFBP7, TMEM14C, MT-CO3, PTMA, BCLAF1, UCP2, TPR, GRAP2, RACK1, TNFRSF9, FYN, EMP3, CSTB, RPS5, HERPUD1, COPS6, ACTB, DNAJB6, TNFAIP3, RPL3, HSPE1, CSNK1A1, BRK1, GPX4, CD164, PTGES3, NAA38, RPS3A, IRF3

Column: DataSheet_2.csv--Unnamed_0
Caption: Supporting data for Figure 3A   Click here for additional data file
Genes (622): IPCEF1, AURKAIP1, TNFAIP8, LEPROTL1, NPC2, NOSIP, TGOLN2, SP100, SNX3, HNRNPUL1, IGFBP7, LTB, DDB2, ANKRD36C, SOD2, ARID5B, ITGA4, NSD3, COPS9, ARID4B, SELENOH, IFITM3, RACK1, RPL10, NAP1L4, BANF1, MCL1, PRRC2C, SAA2, FOSB, PRKCH, PRP4K, COXFA4L2, PDE4DIP, PPT1, ANXA1, PSMA1, HNRNPLL, RBBP4, CCDC85B, NBDY, ATP1B3, GPSM3, RORA, TBCB, RAC2, TMEM14C, TAGAP, MT2A, MYLIP, KLF6, OCIAD2, RAB5C, PCF11, HLA-DQB1, PRDX6, CST3, SEC61G, CHST11, RPL21, RPL11, DDX21, BTG1, SRRM2, HBB, NR4A1, RPL35, SMAP2, OPTN, PEBP1, PSMB10, ZBTB38, PRELID1, RABAC1, OSTF1, HLA-DMA, FTH1, RPS4Y1, EIF3A, TMEM14B, ATP6AP2, CYBA, POLR2E, LRRFIP1, DUT, ATP6V1F, IFITM2, AHNAK, ITM2A, GALM, FKBP2, FOXN3, RAC1, HSP90B1, KDM5A, TSPAN14, SMDT1, ANXA6, SYNE1, COX17, PFN1, RAD23A, UBE2N, TGFBI, PHYKPL, MAP4, PIP4K2A, ZC3H13, H2AZ1, DOCK8, PARP8, CARD16, RPL17, DUSP2, NABP1, LSM7, STAT1, PLP2, CDK12, ANKRD36, SSR4, PIM1, NUFIP2, CELF1, OAZ1, HLA-DPA1, DNAJC7, CD8B, ARHGDIB, HLA-DPB1, NCOR1, JAK1, HERPUD1, DYNLT1, RPLP1, JUN, MACF1, COX6A1, HSP90AA1, ARRDC3, RHOG, CKLF, BCAP31, SEC62, PTMA, WIPF1, SLFN5, H4C3, TMEM165, SRP9, SLC38A1, CCL4, DNAJA1, DUSP1, FNBP1, CCDC88C, HLA-E, FTL, RPL39, APRT, LSM3, TGFBR2, RPS8, UBC, YTHDC1, DDX3X, ARPC5, NDUFB3, CMTM6, TSPO, HSPA1A, HLA-B, RPS6, CBX3, EMP3, SPP1, IFRD1, S100A4, DUSP4, BIRC3, RBM25, MRPL33, TOX, DIP2A, RGS10, RPL36, POMP, AAK1, ODF2L, MSI2, CRYAB, ZNF638, ARHGAP9, IRF3, YWHAZ, S100A10, CMTM3, POLR2L, NKG7, TMEM59, TRIM22, ITM2B, TNFRSF9, PTGES3, HAX1, CD99, SRSF2, DDX18, CNDP2, TNFRSF14, FKBP5, LYZ, NUCKS1, BRD2, NKTR, PARK7, SYNE2, FCER1G, UXT, NDUFB2, DNAJB4, DDX6, TLN1, RPL36AL, RPL34, IKZF3, CHURC1, MYL12B, EIF1B, EMB, H3-3B, PSAP, CFLAR, YWHAH, HSPH1, CFL1, DDIT4, SKAP1, TYROBP, RPL10A, LAT, DEK, SRSF7, UBE2D3, SH3KBP1, RPS18, RNF115, TUBA4A, UCP2, MICOS10, REX1BD, SNRNP200, ARGLU1, EPC1, TMBIM6, GOLGA8B, JTB, JUNB, RPS25, UTRN, TXK, RICTOR, RESF1, XBP1, ATP6V0B, SAA1, RPS3A, REL, GOLGA4, SELENOF, SELENOK, OST4, CSNK1A1, CHD2, RPLP0, NNMT, MYH9, CLIC1, TAP1, FXYD5, M6PR, RPL22, CREM, AKAP13, MZT2B, MS4A6A, TMA7, KMT2A, TRA2B, ZFAND5, SMC4, RPL18A, MRPS34, CD74, ATRX, TSC22D3, KLRD1, LITAF, GBP2, HNRNPA1L2, SELENOM, LDHB, BPTF, LAMTOR4, TMSB4X, RFC1, SAMSN1, ATP5MK, LCK, CCL5, TMEM50A, ETS1, DGKZ, PNISR, NDUFC2, UGP2, USP34, IFI16, SNRPG, MT-ATP6, PTPRA, CORO1A, HLA-DRA, CD53, ATP5PB, ATF4, SELENOT, NFKBIA, TXNIP, ATP5MG, HLA-DQA1, NBEAL1, SLA, PCNP, PPP1R18, CCND3, RSL24D1, HSPE1, CIAO2B, RPS21, NDFIP1, LGALS1, XPO1, FRG1, ARLN, ERAP2, SLTM, RPS9, C3, PCSK7, ANKRD11, CD164, CCDC107, SPCS2, CREBRF, RPL7, GPR65, YBX1, ZMYM2, SNRPB2, IRF1, ALOX5AP, ARF1, RBPJ, TPR, SON, APOE, KLRB1, POLR3GL, PABPC1, NPIPB5, HOPX, ANAPC11, BCLAF1, UQCRB, GRAP2, CYTH4, RWDD1, LAPTM4A, TNRC6B, C6orf62, EPS15, RPS4X, SLC38A2, CD9, MT-CO3, PRNP, SERP1, CIRSR, CCL3L3, RPL3, PPDPF, AKAP9, PMAIP1, PYHIN1, PTP4A2, CHST12, CD27, IDS, LCP2, GRN, ATXN1, RPS2, RUNX3, HMGN3, COMMD6, ROCK1, APOBEC3G, ACTR3, RGS2, MT-ND1, GPATCH8, COX7A2, RNF19A, COPS6, AP2S1, RCSD1, LYAR, DHRS7, CYTIP, PPP1CA, ATP6V1G1, NIBAN1, HBA2, RASA2, TTN, BTG3, RNF213, S100A6, FOS, GOLGA8A, BRK1, SERF2, NOP10, FYB1, NMT1, PIK3IP1, CMC1, MT-ND2, SVIP, MYL12A, SFT2D1, CYCS, NCF1, GOLGB1, GBP5, EIF3M, BTG2, FUS, TUBA1A, CAPG, FAM133B, PARP14, ACADVL, COTL1, CD46, YWHAQ, RPS14, CD52, HLA-F, DNAJB1, LYST, FKBP11, POLR2J3, C1QB, FAM3C, IFITM1, COXFA4, ASH1L, NASP, CD63, PRDM1, RPS27A, CLU, GPX4, PRKAR1A, ABRACL, DNAJB6, TMPO, SYTL3, RSBN1, TSPYL2, AFF4, SELENOW, CTSC, SMG1, CLEC2D, BIRC6, CXCR4, MRPS6, CD69, CRIP1, RPL13, RPS11, EIF3E, UBE2B, EOMES, RANBP1, IL32, GNG5, CD8A, HAVCR2, DRAP1, PSMB9, GNB2, ZFP36L2, CD84, MT1E, HSP90AB1, IQGAP1, STAT3, CD3G, BATF, HSPA6, PPP1R10, SAMD9, CBLB, EIF5A, HSPD1, TAGLN2, CELF2, SERPINA1, WNK1, TPI1, CALR, RPS15, MYCBP2, CLK1, RPL8, CHCHD2, RPL32, BBX, TCF25, NDUFA11, HSPA8, NUCLEOLIN, VCP, VPS13C, MT-CYB, VDAC2, NICOL1, RASGRP1, RPS5, SH3BGRL3, ISG20, ADIRF, GLUL, IKZF1, MAPK1, PRPF38B, ATF7IP, GLG1, RPS19, DDX24, CSTB, BTN3A1, IRF2, RHOB, SIRPG, RPL35A, YME1L1, CEMIP2, TNFAIP3, H2AZ2, COX4I1, TRIM56, ARPC3, ANKRD44, RPL12, ZNF90, PLAAT4, ACTB, DAD1, RPS13, PNRC1, BTF3, HMGB2, PSMA7, RPL31, WASF2, ITGB1, GZMK, LUC7L3, NAA38, TMEM123, HLA-DRB1, OSTC, GIMAP7, SLC2A3, HNRNPL, BAZ1B, APOC1, KRT10, GPX1, MT-CO1, ZC3HAV1, PFDN5, AP2M1, GABPB1, ZC3H7A, LAMTOR5, TIGIT, USP16, S100A11, ARRB2, SAFB2, SLC4A7, AP3S1, GZMM, ARL4C, AKNA, UQCRH, PSMB6, TBC1D4, IL6ST, DDX5, RTF2, FYN, LBH, ERICH1, CALM1, MBP
